Source: Rummagene, which extracts columns of genes from supplementary tables. Genes are given as human symbols even where the study used another organism, and not in the table's order.

Genes (101): ABHD2, ABHD4, AIFM2, APOD, ARR3, BHLHE40, BLVRB, BMAL2, C1orf50, CABP5, CELA1, CIART, CKAP5, CLOCK, COL5A3, COX15, COX17, CPEB1, CRTAC1, CRY1, CRY2, CTRB1, CYP3A4, DBP, DCLRE1A, DDB2, DHRS12, DHRS13, DIMT1, DOLPP1, DRAM2, DSG2, DVL2, FAXDC2, FBXO25, FECH, FRMPD1, GCLC, GPAT4, GRN, GUCA1C, HEBP2, HSF2, HSP90AA1, HSPD1, IDE, LCN15, LONRF1, MAIP1, MIX23, MSRB1, NAPEPLD, NDRG1, NDRG4, NFS1, NOVA2, NRXN3, OSGIN1, PANK2, PDE6H, PER2, PHF20, PKNOX2, PLPBP, PNP, PPDPF, PRDX1, PRXL2B, PSMB5, PSMD12, RAD54L2, RBP4, RHOT1, ROS1, RPP38, RRBP1, RSRP1, RTN4IP1, SALL1, SDHA, SDHAF2, SDHAF4, SDHB, SELENOO, SELENOW, SGK1, SLC25A16, SLC27A6, SLC6A19, SOX9, SPG7, SYT5, TEF, TLCD2, TMEM177, TSPO2, UNC119, UQCC3, WDR76, XPC, XRCC1
Column: pone.0017080.s007.xls-2010-08-19_suplementary_T3_aff-Human_ENSEMBL_ID
Caption: The list of human orthologues (**Table S4**)  List of human orthologues of the light regulated gene set. (XLS)  Click here for additional data file

Genes (99): ABHD2, ABHD4, AIFM2, APOD, ARR3, BHLHE40, BLVRB, BMAL2, C1orf50, CABP5, CELA1, CIART, CKAP5, CLOCK, COL5A3, COX15, COX17, CPEB1, CRTAC1, CRY1, CRY2, CTRB1, CYP3A4, DBP, DCLRE1A, DDB2, DHRS12, DHRS13, DIMT1, DOLPP1, DRAM2, DSG2, DVL2, FAXDC2, FBXO25, FECH, FRMPD1, GCLC, GPAT4, GRN, GUCA1C, HEBP2, HSF2, HSP90AA1, HSPD1, IDE, LCN15, LONRF1, MIX23, MSRB1, NAPEPLD, NDRG1, NDRG4, NFS1, NOVA2, NRXN3, OSGIN1, PANK2, PDE6H, PER2, PHF20, PKNOX2, PLPBP, PNP, PPDPF, PRDX1, PRXL2B, PSMB5, PSMD12, RAD54L2, RBP4, RHOT1, ROS1, RPP38, RRBP1, RSRP1, RTN4IP1, SALL1, SDHA, SDHAF2, SDHAF4, SDHB, SELENOW, SGK1, SLC25A16, SLC27A6, SLC6A19, SOX9, SPG7, SYT5, TEF, TLCD2, TMEM177, TSPO2, UNC119, UQCC3, WDR76, XPC, XRCC1
Column: pone.0017080.s007.xls-2010-08-19_suplementary_T3_aff-Human_symbol
Caption: The list of human orthologues (**Table S4**)  List of human orthologues of the light regulated gene set. (XLS)  Click here for additional data file

Paper: PMC3039656
